Source: Rummagene, which extracts columns of genes from supplementary tables. Genes are given as human symbols even where the study used another organism, and not in the table's order.

Genes (207): ABHD2, ADAM8, ADGRE5, AKAP17A, ALB, ALPL, ANAPC5, ANPEP, ANXA4, APLP2, APP, AQP9, ARID4B, ARID5A, ASGR1, B4GALT1, BASP1, BAZ2A, BCL3, BCL6, BCL6B, BHLHE40, BRD4, BTK, C16orf54, C5AR1, CCL14, CCNK, CDC14A, CDC42EP3, CENPB, CENPF, CHD4, CIRSR, CLEC12A, CNOT6L, CREB5, CSF3R, CSRNP1, CYTH4, DHRS7, DNAJB1, DOK3, DUSP1, DUSP11, DYNLT1, ECE1, EFHD2, EHD1, ELF4, ELOVL5, ERG, ERGIC1, ERGIC3, FBRS, FCGR2A, FCGR3A, FFAR2, FGD4, FHDC1, FLOT2, FOXN2, FPR1, FTSJ1, GABARAPL1, GRB2, HACD4, HAPSTR1, HLA-C, HLA-E, HSPA5, HTT, IDS, IFI27, IFI44L, IGFBP5, IL1RN, IL4R, IL7R, IQSEC1, IRF1, ITGAX, ITGB2, JUNB, JUND, KDM6B, KIAA0232, KIF15, KIF1C, KLF10, LAMP2, LASP1, LAT2, LBR, LILRA6, LIMCH1, LIMK2, LITAF, LRP10, LSM1, LYAR, LYL1, MAP7D1, MARCKS, MBOAT7, MBP, MCL1, MECOM, MED12L, MED29, MEGF9, MIDN, MITD1, MKNK2, MMP25, MOB3A, MRPS34, MS4A6A, MSL1, MXD1, MYADM, NFKBIA, NFKBIZ, NIBAN1, NINJ1, NUB1, OAS1, OAZ2, PAK2, PBX2, PDE4B, PF4V1, PHF10, PI3, PIK3R5, PILRA, PIM2, PJA2, PKP4, PLAUR, PLEKHO2, PLXNC1, PNRC1, POLR2A, PPP1R15A, PPP1R15B, PPP1R2, PROK2, PSMB6, PTAFR, PTPRC, PXN, RAB11FIP1, RAB13, RAB21, RAB5B, RARA, RASSF2, RGCC, RILPL2, RIN3, RNF149, RPUSD3, S1PR1, SAP30BP, SELL, SERPINA1, SERPINB9, SGTA, SIRPB1, SLC15A4, SLC2A3, SLC6A6, SORL1, SPTA1, SRGN, SRM, STX11, SUPT5H, TAGAP, TAPBP, TBC1D10C, TBC1D23, TCF7, TFE3, TLE3, TMCC1, TMEM154, TNFAIP2, TNFAIP3, TNFRSF1B, TNIP1, TNRC6B, TOM1, TREM1, U2AF1, VAMP2, VASH1, VSIR, WAS, ZDHHC18, ZFP36, ZFP36L1, ZFP36L2, ZNF292, ZNF616, ZNFX1
Column: 12951_2020_710_MOESM1_ESM.xlsx-Sheet1-OS_patient_Sr-exosome_vs_healthy_donor_Sr-exosome_DEG_mRNA
Caption: the Sr-exosomes derived from OS patients compared to ones from healthy donors (Additional file **1**)  Additional file 1: Table S1. OS patient Sr-exosome vs healthy donor Sr-exosome DEG mRNA

Paper: PMC7579953
